Paper: PMC10344812
Source: Rummagene, which extracts columns of genes from supplementary tables. Genes are given as human symbols even where the study used another organism, and not in the table's order.

Column: main.pdf-1-Formulas_Code; main.pdf-3-NE_Code; main.pdf-4-Formula_Code
Genes (11): F11, ATP5PF, F12, F5, F9, F8, F10, F3, MAMLD1, F2, F7
